Source: Rummagene, which extracts columns of genes from supplementary tables. Genes are given as human symbols even where the study used another organism, and not in the table's order.

Genes (23): CYP2W1, CYP2C19, CYP20A1, CYP2C18, EPHX3, MAOA, CYP39A1, CYP1B1, CYP27C1, CYP2R1, EPHX4, CYP4B1, CYP26B1, EPHX1, CYP21A2, EPHX2, CYP4F12, CYP2J2, CYP51A1, MAOB, CYP17A1, CYP3A5, CYP27A1
Column: v1.xml-Table_1-GENE

Genes (30): PTGES, MGST1, GSTK1, GSTM1, GSTZ1, GSTP1, GCLC, COMT, GSTM3, GSTM2, GSTA4, GSTM5, LTC4S, GSTO1, GCLM, GSS, GSR, TPMT, GSTM4, GSTA3, SULT1A3, MGST3, NAT1, SULT1A1, SULT1E1, GSTT4, MGST2, GSTT2, SULT1C4, SULT4A1
Column: v1.xml-Table_2-Gene

Genes (12): ABCB9, ABCB6, CFTR, ABCG2, ABCC10, ABCB1, ABCC9, ABCC1, ABCC2, ABCC4, ABCB10, ABCB8
Column: v1.xml-Table_3-Gene_ID

Genes (19): SLC22A2, SLCO1B3, SLC47A1, SLC47A2, SLCO1B1, SLC22A6, SLC22A23, SLCO2A1, SLCO3A1, SLC15A2, SLC67A1, SLC22A8, SLC22A15, SLC22A5, SLCO1A2, SLCO2B1, SLCO1C1, SLC15A4, SLC15A3
Column: v1.xml-Table_4-Gene

Genes (9): HMOX2, SOD2, NRF1, CCS, HMOX1, KEAP1, SOD1, SOD3, PPARGC1A
Column: v1.xml-Table_5-Gene

Genes (29): SCN5A, SLC4A8, KCNA5, SLC12A2, KCNF1, CA2, SCN2B, KCNG1, SLC12A7, CA4, SLC4A5, SLC4A4, CLCN7, CA12, CA1, SLC12A5, AQP3, KCNA4, CLCN3, AQP1, KCNK1, CA9, SCN8A, CA13, KCNH2, SCN4B, CA14, KCNE1, SCN1B
Column: v1.xml-Table_6-Gene

Paper: PMC5704986
